Paper: PMC6020235
Source: Rummagene, which extracts columns of genes from supplementary tables. Genes are given as human symbols even where the study used another organism, and not in the table's order.

Column: 13148_2018_508_MOESM1_ESM.xlsx-Tab2_Gene_annotation_20kb-Table_S4_Genes_annotated_to_hyper-_and_hypoacetylated_sites_in_placenta_of_FGR_using_a_20kb_window
Caption: to controls with 366 being hyperacetylated and 604 regions being hypoacetylated in FGR (Fig. **1**)  Table S1. Differentially acetylated regions in FGR compared to controls. Table S2. Genes annotated to hyper- and hypoacetylated sites in placenta of FGR using a 20-kb window. Table S3. Functional pathways related to hypo- and hyperacetylated in placenta of FGR identified by GREAT. Table S4. Up- and downregulated gene transcripts in placenta of FGR compared to controls. Table S5. RNA-seq pathways TOPPfunn. Table S6. Functional pathways related to overlapping genes in CHIP-seq and RNA-seq. Table S7. AME output: differentially acetylated TFBM’s in placenta of FGR vs. controls and functional pathways related to differentially acetylated TFBM (XLSX 694 kb)
Genes (294): ABCA1, ACP2, ACP6, ACTG1, ADAM2, AFAP1, AHR, AHSP, AK1, AMD1, AP3S1, AP5S1, ARHGAP21, ARID3C, ARMC10, ARMC2, ARMS2, ASB5, ATG12, ATP5MC1, ATP5MJ, ATXN2L, B3GALT6, BCAP29, BCL3, BEND3, BIN2, C1orf21, C2, C21orf58, C7orf57, CARD8, CCRL2, CDC42BPB, CDK19, CELA3B, CENPH, CFAP184, CFAP73, CFB, CGB1, CGB2, CGB7, CGB8, CIMIP2B, CLEC11A, CNGA4, COASY, COG5, COL17A1, COP1, COPG2, CORO7, CORO7-PAM16, CUL1, DCTN3, DDX28, DNAAF2, DNAJA3, DNAJC1, DNMT3A, DPEP3, DPM2, DPP7, DSE, DUS2, DUS4L, DYNC2I1, DYNLT1, EFCAB9, EID3, ELMO3, ENG, ENKUR, ENTREP3, EPHB3, ERRFI1, ERVH48-1, ESYT2, EVL, EXOC3, FADD, FAR2, FBXL13, FCHO2, FHIP1B, FKBP8, FLNB, FLT1, FNDC3B, FOS, FSCN2, GALK1, GALNT3, GALT, GATA2, GBA1, GLIPR1, GLTPD2, GNA12, GOLT1B, GORASP2, GPD1L, GPR32, GREM2, GTF2IRD2, GTF2IRD2B, H3-3B, H4C8, HACL2, HEY1, HK2, HM13, HNRNPU, HSD17B1, HTRA1, HTRA4, IL11RA, IL27RA, IPPK, IRX2, IZUMO4, KCNA7, KDM1A, KDM2B, KDM7A, KLF3, KXD1, LAX1, LDLR, LEMD2, LEP, LETM2, LHB, LIMS1, LIPT2, LMAN2L, LMNTD2, LRFN4, LRRFIP2, MAFG, MAPK8IP3, MARCHF6, MASTL, MAVS, MCFD2, MESD, MGAT2, MGAT3, MICAL3, MIIP, MLN, MLX, MME, MMP14, MOB3A, MORC2, MRPL15, MRPL52, MRPS18A, MTX1, MYADML2, NCOA7, NFXL1, NHERF2, NIM1K, NOD2, NOTUM, NPW, NR1H3, NSD3, NTF4, NUP85, OR1I1, OR7C2, PAK6, PCNT, PCP2, PDS5A, PET100, PGA5, PHLPP1, PHRF1, PIK3AP1, PIP5KL1, PLBD1, PLD2, PLEKHA1, POLR2J2, PREP, PRKD3, PRSS53, PSMB6, PSMC3IP, PYCR1, QPCT, RAC1, RANGRF, RASAL1, RASSF7, RB1CC1, RCC1L, RCE1, RECQL, RELT, RFX1, RHOU, RIPK2, RLN3, RNF135, RNF145, RNF185, RNF19B, RPL36AL, RPS6KA5, RPSA2, RRM1, RUSC2, RUSF1, SASH1, SDF4, SEC61A2, SERPIND1, SFPQ, SFR1, SH3BP5, SHANK1, SIGMAR1, SLC10A1, SLC12A4, SLC25A35, SLC26A6, SLC2A1, SLC35F5, SLC7A7, SLTM, SNRNP70, SNX10, SPACA6, SRSF4, SRSF5, SS18, SSC4D, ST6GALNAC4, ST6GALNAC6, ST8SIA6, STAT3, STK10, STRA8, STXBP2, SUMO2, SYDE1, SYTL3, TADA2B, TDRD9, TEX46, THBS3, THNSL2, TIPE1, TLNRD1, TM4SF5, TMEM208, TMEM38B, TMEM89, TNFRSF1B, TPBG, TSGA13, TTC7A, TUG1, TXNDC11, TXNRD1, UBE2Z, UMPS, UQCRC1, VLDLR, VMO1, VWCE, WDR43, WDR45B, WIPI1, XAB2, YME1L1, YWHAB, ZBED6, ZC3H11A, ZDHHC14, ZNF114, ZNF169, ZNF354A, ZNF598, ZNF646, ZNF668, ZNF681, ZP3

Column: 13148_2018_508_MOESM1_ESM.xlsx-Tab2_Gene_annotation_20kb-Unnamed_4
Genes (233): ABCC2, ACOT1, ACOT4, ACOT6, ACOXL, ACP3, ACSL5, ACTC1, ADAD2, ADCY6, ADIRF, AFF3, AKR1B1, ANKFY1, ANKRD6, APOBEC3B, APOD, ARHGAP42, ARL4A, ASB2, ASCL2, BATF, BCL2, BOLA2, BOLA2B, BTG2, C4orf51, CACNG4, CALHM4, CALHM5, CASP2, CBY2, CCDC83, CDK3, CDKN1A, CHKB, CLDN1, CLEC16A, CMTM5, COL1A1, COL9A2, CORO1C, CPAMD8, CPT1B, CSH1, CSH2, CSHL1, CST7, CYP2A6, DCDC2, DEFB1, DEPP1, DEXI, DRAXIN, DSN1, DYNC1LI1, EFS, EHF, EMC3, ENDOG, ERMP1, EVPL, FABP3, FAM181A, FAM209B, FAM53B, FAT2, FBXL14, FBXO6, FEM1C, FHL2, FNTB, FRMD1, FRMD3, FRMPD2, FRZB, FXN, GABARAPL2, GCK, GCM2, GH1, GH2, GNL2, GOT1, GPR146, GPR155, GRAMD4, GRIK4, GRIP2, GRK4, GSTK1, H3-4, HSPA8, HUS1B, IFT52, IL1R1, IL25, IL37, INPP5A, IQCK, IQGAP2, IRAG1, ITIH4, JADE2, KALRN, KAZN, KCNE1, KLHDC7B, KLHL42, KNOP1, KRT16, KRT17, LCMT1, LCP1, LCP2, LEFTY1, LINGO4, LRTM1, LURAP1, LYRM2, MAD2L2, MAP6D1, MAPK8, MARCHF10, MARCKSL1, MCF2L, MEAK7, MICU1, MINPP1, MKNK1, MMRN2, MOB3C, MRPL46, MRPL58, MRPS11, MRS2, MS4A7, MTAP, MTCL2, MTHFS, MUC4, MUSTN1, MYOZ1, NAGK, NBPF3, NCBP1, NHSL3, NOP14, NR2E3, PCYT1A, PIEZO1, PIK3R3, PKIG, PMAIP1, POLR1H, POMGNT1, POP4, PPP1R11, PRKCA, PSAP, PXK, RAB13, RAB15, RAD54L2, RCAN1, RFWD3, RNF39, RPIA, RPS27, RXRG, S100A12, S100A8, S100A9, SCARA3, SEC63, SERINC2, SH2B3, SHCBP1L, SLC13A4, SLC15A3, SLC19A1, SLC75A1, SLX1A, SLX1B, SMG7, SMKR1, SNCG, SNX18, SORBS2, SPARC, SPATC1L, SPDYC, SPO11, SPOUT1, SPTBN2, SRGAP2, SRGAP2C, SRPK1, SRSF10, STARD13, STAT1, SULT1A3, SULT1A4, SYCE3, SYNPO2L, TAF1C, TAF5L, TBC1D30, TDRKH, TEX22, TGFBR2, THBD, TKT, TLR5, TMEM139, TMEM231, TMEM63A, TOGARAM2, TRAPPC3L, TRIM17, TRIM31, TRPV6, TSTD2, TXK, UQCRHL, URB2, VDAC1, VN1R1, WNT5B, YPEL2, ZFAND3, ZNF22, ZNF772

Column: 13148_2018_508_MOESM1_ESM.xlsx-Tab4_RNA-seq-Table_S6_Up_and_downregulated_gene_transcipts_in_placenta_of_FGR_compared_to_controls
Genes (964): AARS1, ABCA3, ABHD2, ABL1, ACKR1, ACKR3, ACOX2, ACOXL, ACP3, ACTA1, ACTA2, ACTG2, ACTN1, ADAM15, ADAM19, ADAMTS1, ADAMTS15, ADAMTSL3, ADARB1, ADCY5, ADGRB1, ADGRD1, ADGRG1, ADGRL2, ADHFE1, ADIPOR2, ADRA2A, ADSS1, AFAP1L2, AFG1L, AGER, AIF1L, AKAP12, AKAP8, AKTIP, ALDH1B1, ALDH6A1, ALOX15B, ALPP, AMD1, AMH, AMOT, AMOTL2, ANAPC4, ANKRD24, AP3B2, AP3S2, APLP1, APOA1, APOL4, APOLD1, AQP1, AQP3, ARHGAP25, ARHGAP28, ARHGAP31, ARHGAP42, ARHGAP9, ARID3B, ARL4A, ARMCX2, ARMS2, ARNT2, ARPC5, ARRB2, ASF1A, ASIC3, ASNS, ATG5, ATG7, ATOH8, ATP13A3, ATP1A2, ATP2B4, ATP6V0E2, ATP8B1, AVIL, B4GALT5, B9D1, BAIAP2L2, BAIAP3, BAZ1B, BCAM, BCCIP, BCL6, BCL6B, BCL9, BCORL1, BDKRB1, BEND5, BEST4, BET1, BET1L, BFSP1, BIN2, BLCAP, BLVRB, BMP4, BMP5, BMP6, BMPER, BMPR2, BNIP3, BORCS5, BORCS8, BPGM, BRD4, BRSK2, BTNL9, C11orf21, C15orf61, C1orf21, C20orf202, C2orf72, CA10, CA12, CACNA1D, CACNA2D4, CADM3, CADPS2, CALCRL, CALHM4, CALHM5, CAMK1G, CAPN12, CAPS, CARD16, CARD6, CASKIN2, CASP1, CASTOR1, CATSPERB, CBARP, CBS, CBX2, CC2D2A, CCDC102B, CCDC112, CCDC183, CCDC59, CCDC85C, CCDC86, CCDC88B, CCK, CCR7, CD200, CD28, CD300LG, CD33, CD36, CD37, CD40, CD52, CD79A, CD93, CD96, CDC42EP1, CDCA7, CDCA8, CDH15, CDH5, CDK19, CDKN1C, CEACAM21, CEMIP, CENPO, CEP72, CERK, CFAP45, CFAP58, CFH, CFP, CGNL1, CHERP, CHN1, CHPT1, CIAO3, CIART, CITED2, CITED4, CKB, CLCNKA, CLDN1, CLDN11, CLEC11A, CLEC4M, CLMP, CMIP, CNGA1, CNN1, CNNM2, COASY, COL7A1, COL9A2, COMMD10, COPA, CORO2A, COX17, CP, CPA4, CPNE7, CPSF1, CRAT, CRLF1, CSF2RB, CSF3, CSH1, CSH2, CSHL1, CSRNP2, CTF1, CTSL, CTSV, CUBN, CXCL14, CXCR4, CYGB, CYP19A1, CYP2J2, CYTH4, CYYR1, CZIB, DAB2IP, DAG1, DBH, DDAH1, DDIT3, DDX3X, DENND1C, DEPTOR, DERL3, DES, DGLUCY, DHRS12, DKK3, DLX5, DMAC2L, DNAAF1, DNAH2, DNAJB1, DNAJC1, DNAJC28, DOCK8, DOK2, DOK6, DPP7, DTNA, DTNB, DUSP6, DZIP3, EAF1, ECRG4, EEF2K, EEPD1, EFCC1, EFHC1, EFNB1, EFNB2, EGFL7, EGFR, ELF4, EMID1, EMX2, ENG, ENTPD2, EPHA3, EPHB6, EPRS1, ERGIC1, ERICH5, ERO1A, ERRFI1, ERVFRD-1, ERVV-1, ESYT3, ETFBKMT, EVC2, EXOSC8, F11R, F13A1, F2RL3, FABP3, FADS2, FADS3, FAM110A, FAM110C, FAM162B, FAM168B, FAM3B, FAM43A, FAM47E, FANCG, FAS, FBXO32, FCGR2B, FCN1, FER1L5, FES, FGF12, FGF2, FHL3, FILIP1L, FKBP9, FLNA, FLNC, FLOT2, FLRT2, FLT1, FNDC1, FOS, FOSL1, FOXP4, FRZB, FSTL3, FXYD6, GALNT18, GATA1, GATA6, GBA1, GDNF, GEMIN7, GGT5, GGTA1, GH2, GIMAP5, GIT1, GLDC, GLRX5, GLUL, GMEB2, GNA14, GNAL, GNG11, GPER1, GPR155, GPR162, GPR183, GPX3, GRB10, GRIN2C, GSTK1, GTF2IRD1, GTSF1, GULP1, GXYLT1, GYS1, H1-0, H2AC25, H2AC6, H2AJ, H2BC21, HAAO, HAPLN1, HBA2, HBB, HBD, HCAR2, HCK, HEXB, HEY2, HIBCH, HIGD1B, HIPK2, HK2, HLF, HMCN1, HMGCLL1, HMGN2, HNRNPUL2, HOPX, HOXB5, HOXB8, HPCAL1, HS6ST1, HS6ST2, HSD17B1, HSD3B2, HSPB6, HSPB7, HSPB8, HSPG2, HTRA4, HYAL2, IARS1, ICA1, IDO1, IFI6, IFITM10, IFT20, IGDCC4, IGF1, IGF2, IGF2BP1, IGFBP4, IGFBP5, IKZF1, IKZF4, IL11, IL17RC, IL18BP, IL1R2, IL1RN, IL2RG, IL33R, IL6, ILKAP, IMMT, ING4, INHA, INHBA, INKA1, INPP5A, IQGAP1, IQSEC3, IRF5, ISLR2, ISM2, ITGA10, ITGA5, ITGAE, ITK, JAG2, JAK3, JAM2, JAM3, JCAD, JPH2, JPT2, KAT2B, KCNA5, KCNE5, KCNIP2, KCNMB1, KCTD14, KDM5C, KDM6A, KDR, KHSRP, KIAA0513, KIAA1217, KIAA1671, KIF22, KIF26A, KIT, KLF10, KLF7, KLRD1, KREMEN1, KRT10, L1TD1, LAMA2, LAMC3, LASP1, LCK, LEF1, LENG1, LEP, LEPROTL1, LGALS13, LGALS14, LGALS16, LIFR, LILRB5, LIMCH1, LIMD2, LIMK1, LIN28B, LINGO1, LIPG, LIPT2, LMTK2, LPIN1, LPL, LRP5, LRRC10B, LRRC36, LRRFIP1, LSM10, LTF, LY6D, LY6E, LY96, LYSET, LZTFL1, LZTS1, MAD2L2, MAF, MAGEA10, MAPK10, MAPKAPK3, MAPT, MATN2, MAVS, MBP, MCM2, MCMBP, MEAK7, MED22, MEF2A, MELTF, MERTK, MGAT3, MGAT5B, MGLL, MICALL1, MIDEAS, MIGA1, MILR1, MME, MMP1, MMP25, MN1, MNAT1, MORN4, MPEG1, MPIG6B, MPP7, MS4A1, MS4A15, MS4A4A, MT1X, MTCL1, MTCL2, MTFR1, MTIF3, MTRFR, MTURN, MTX3, MUC15, MXRA5, MYH11, MYH9, MYO15A, MYO1F, MYO7B, MYOF, MYOM1, MYORG, N4BP3, NANS, NAPEPLD, NCAPH, NCF2, NCKIPSD, NCMAP, NCOR2, NDE1, NDRG1, NDST1, NDUFA11, NDUFAF6, NECAB1, NECTIN4, NEK7, NEURL1B, NFATC4, NFE2L1, NFKBID, NGLY1, NHERF2, NHLRC4, NIBAN3, NID1, NIM1K, NIT2, NKAIN1, NMUR1, NNAT, NOS1AP, NOX4, NR1D2, NR1H3, NR3C1, NR4A1, NRBF2, NTF4, NTNG1, NTRK2, NUP85, NVL, NXT2, OCRL, OLFML1, ORAI3, OSER1, OSR1, P2RX1, P4HA1, PAAF1, PABPN1, PADI4, PALLD, PALM, PAPPA2, PBX4, PCDHGB7, PCED1A, PCYOX1, PDE4C, PDE4D, PDE9A, PDGFD, PDIA5, PDZK1IP1, PEG3, PHLDA2, PHYHIP, PI16, PIBF1, PIERCE1, PIGS, PIK3CB, PIK3R1, PIK3R3, PIK3R5, PILRB, PIP5KL1, PIR, PITPNC1, PKDCC, PKIB, PKN3, PLAC1, PLAC8, PLAC9, PLBD2, PLCB2, PLEKHF1, PLEKHM1, PLEKHM3, PLXDC1, PLXNC1, PNCK, PNKD, PODXL, POGLUT3, PORCN, PPIE, PPM1H, PPOX, PPP1R14C, PPP1R16B, PPP1R3B, PPP4R2, PQBP1, PRCD, PRKAB2, PRKAR2A, PRKCB, PRMT2IP, PRMT7, PROB1, PROK1, PROM1, PRUNE2, PRX, PRXL2B, PSG1, PSG2, PSG4, PSG8, PSTPIP1, PTGER3, PTGS2, PTH2R, PTP4A3, PTPRU, PTX3, QPCT, RAB11FIP4, RAB29, RAB37, RAB3B, RAB6B, RAI2, RAMP3, RARRES2, RASAL1, RASEF, RASGRF2, RBM20, RBPMS2, RBX1, RCAN1, RFLNB, RGS18, RGS6, RHOD, RHOV, RIPOR2, RNF114, RNF19A, RNF24, RNF39, RNF7, RRP1B, RTL10, RUNDC3A, RUNX2, RWDD1, RXFP1, S100A1, S100A8, S100A9, S100P, S1PR1, S1PR2, SAMD5, SAMD8, SAMTOR, SARAF, SASH1, SCARB1, SCD, SCN4A, SCN4B, SCUBE1, SDC3, SECTM1, SELENBP1, SELL, SEMA3G, SERPINB2, SERPIND1, SERPINE1, SERPINE2, SERPING1, SESTD1, SGCA, SGK1, SH3BP5, SH3PXD2A, SH3PXD2B, SHE, SHMT2, SHROOM1, SIGLEC7, SIK2, SIRPA, SLAIN2, SLC10A7, SLC16A1, SLC16A10, SLC16A2, SLC18B1, SLC19A1, SLC1A3, SLC22A23, SLC25A13, SLC25A23, SLC2A1, SLC30A6, SLC31A1, SLC35A2, SLC37A3, SLC38A3, SLC38A7, SLC38A9, SLC41A1, SLC41A3, SLC4A8, SLC60A1, SLC6A6, SLC6A8, SLCO2A1, SLCO4A1, SLK, SLPI, SMARCA1, SMC3, SMIM29, SMIM5, SMO, SNAP23, SNPH, SNRPA, SOS1, SOX17, SOX7, SP1, SP6, SPAG4, SPATA6, SPRR2G, SPRY1, SPX, SRF, SRPX2, SSTR1, SSUH2, ST18, ST6GAL1, ST6GALNAC3, ST8SIA6, STC2, STON1, STT3A, STX7, STYK1, SULT2B1, SUN2, SYCE1L, SYK, SYN3, SYNC, SYNM, SYNPO2L, SYT11, SYTL4, TACO1, TAF1A, TBC1D10C, TBL1X, TBXAS1, TC2N, TCF21, TCF7, TCL1A, TCN2, TEK, TESC, TET3, TFPI2, TFPT, TFR2, TGFB3, TGM2, THAP2, TIE1, TIGAR, TIMCC, TIMP3, TLN2, TMC8, TMCC2, TMCC3, TMED8, TMEM138, TMEM139, TMEM158, TMEM178A, TMEM181, TMEM184A, TMEM184B, TMEM225B, TMEM26, TMEM54, TMEM74B, TMEM97, TMT1B, TNFRSF10B, TNFRSF10D, TNFSF10, TNNT2, TNXB, TP53I3, TPBG, TPD52, TPP1, TPPP, TPPP3, TPR, TPST2, TRAPPC6B, TREM1, TRIM14, TRIM2, TRIM24, TRIM40, TRMT9B, TRPC4, TSPAN14, TSPAN15, TSPAN18, TSPYL5, TTC3, TUBB1, TULP4, TWIST1, TXLNG, TXNDC16, U2AF1L4, UBA7, UBAP2, UBE2A, UBLCP1, UCK2, UFSP1, UGGT1, ULBP1, UNC5CL, UPK2, USP16, USP18, USP3, USP54, USP6, VARS2, VAT1, VAV1, VCAM1, VCL, VDR, VEGFA, VEGFC, VGLL1, VGLL4, VILL, VMP1, VSIG10L, VSTM5, VWA5A, VWCE, WASF1, WDFY4, WDR11, WDR86, WDR97, WIPF3, WNT10A, WNT2B, WNT4, XCL1, XCR1, XRRA1, YEATS2, YPEL4, ZAP70, ZBTB10, ZBTB2, ZBTB34, ZBTB42, ZC3HAV1, ZCCHC4, ZDHHC18, ZDHHC9, ZFP62, ZKSCAN8, ZNF114, ZNF154, ZNF185, ZNF208, ZNF232, ZNF260, ZNF300, ZNF319, ZNF382, ZNF441, ZNF48, ZNF611, ZNF678, ZNF691, ZNF697, ZNF706, ZNF726, ZNF808, ZNF813, ZNF823, ZNF83, ZNF853, ZSCAN26, ZSWIM4, ZWILCH, ZYX

Column: 13148_2018_508_MOESM1_ESM.xlsx-Tab4_RNA-seq-Unnamed_1
Genes (965): AARS1, ABCA3, ABHD2, ABL1, ACKR1, ACKR3, ACOX2, ACOXL, ACP3, ACTA1, ACTA2, ACTG2, ACTN1, ADAM15, ADAM19, ADAMTS1, ADAMTS15, ADAMTSL3, ADARB1, ADCY5, ADGRB1, ADGRD1, ADGRG1, ADGRL2, ADHFE1, ADIPOR2, ADRA2A, ADSS1, AFAP1L2, AFG1L, AGER, AIF1L, AKAP12, AKAP8, AKTIP, ALDH1B1, ALDH6A1, ALOX15B, ALPP, AMD1, AMH, AMOT, AMOTL2, ANAPC4, ANKRD24, AP3B2, AP3S2, APLP1, APOA1, APOL4, APOLD1, AQP1, AQP3, ARHGAP25, ARHGAP28, ARHGAP31, ARHGAP42, ARHGAP9, ARID3B, ARL4A, ARMCX2, ARMS2, ARNT2, ARPC5, ARRB2, ASF1A, ASIC3, ASNS, ATG5, ATG7, ATOH8, ATP13A3, ATP1A2, ATP2B4, ATP6V0E2, ATP8B1, AVIL, B4GALT5, B9D1, BAIAP2L2, BAIAP3, BAZ1B, BCAM, BCCIP, BCL6, BCL6B, BCL9, BCORL1, BDKRB1, BEND5, BEST4, BET1, BET1L, BFSP1, BIN2, BLCAP, BLVRB, BMP4, BMP5, BMP6, BMPER, BMPR2, BNIP3, BORCS5, BORCS8, BPGM, BRD4, BRSK2, BTNL9, C11orf21, C15orf61, C1orf21, C20orf202, C2orf72, CA10, CA12, CACNA1D, CACNA2D4, CADM3, CADPS2, CALCRL, CALHM4, CALHM5, CAMK1G, CAPN12, CAPS, CARD16, CARD6, CASKIN2, CASP1, CASTOR1, CATSPERB, CBARP, CBS, CBX2, CC2D2A, CCDC102B, CCDC112, CCDC183, CCDC59, CCDC85C, CCDC86, CCDC88B, CCK, CCR7, CD200, CD28, CD300LG, CD33, CD36, CD37, CD40, CD52, CD79A, CD93, CD96, CDC42EP1, CDCA7, CDCA8, CDH15, CDH5, CDK19, CDKN1C, CEACAM21, CEMIP, CENPO, CEP72, CERK, CFAP45, CFAP58, CFH, CFP, CGNL1, CHERP, CHN1, CHPT1, CIAO3, CIART, CITED2, CITED4, CKB, CLCNKA, CLDN1, CLDN11, CLEC11A, CLEC4M, CLMP, CMIP, CNGA1, CNN1, CNNM2, COASY, COL7A1, COL9A2, COMMD10, COPA, CORO2A, COX17, CP, CPA4, CPNE7, CPSF1, CRAT, CRLF1, CSF2RB, CSF3, CSH1, CSH2, CSHL1, CSRNP2, CTF1, CTSL, CTSV, CUBN, CXCL14, CXCR4, CYGB, CYP19A1, CYP2J2, CYTH4, CYYR1, CZIB, DAB2IP, DAG1, DBH, DDAH1, DDIT3, DDX3X, DENND1C, DEPTOR, DERL3, DES, DGLUCY, DHRS12, DKK3, DLX5, DMAC2L, DNAAF1, DNAH2, DNAJB1, DNAJC1, DNAJC28, DOCK8, DOK2, DOK6, DPP7, DTNA, DTNB, DUSP6, DZIP3, EAF1, ECRG4, EEF2K, EEPD1, EFCC1, EFHC1, EFNB1, EFNB2, EGFL7, EGFR, ELF4, EMID1, EMX2, ENG, ENTPD2, EPHA3, EPHB6, EPRS1, ERGIC1, ERICH5, ERO1A, ERRFI1, ERVFRD-1, ERVV-1, ESYT3, ETFBKMT, EVC2, EXOSC8, F11R, F13A1, F2RL3, FABP3, FADS2, FADS3, FAM110A, FAM110C, FAM162B, FAM168B, FAM3B, FAM43A, FAM47E, FANCG, FAS, FBXO32, FCGR2B, FCN1, FER1L5, FES, FGF12, FGF2, FHL3, FILIP1L, FKBP9, FLNA, FLNC, FLOT2, FLRT2, FLT1, FNDC1, FOS, FOSL1, FOXP4, FRZB, FSTL3, FXYD6, GALNT18, GATA1, GATA6, GBA1, GDNF, GEMIN7, GGT5, GGTA1, GH2, GIMAP5, GIT1, GLDC, GLRX5, GLUL, GMEB2, GNA14, GNAL, GNG11, GPER1, GPR155, GPR162, GPR183, GPX3, GRB10, GRIN2C, GSTK1, GTF2IRD1, GTSF1, GULP1, GXYLT1, GYS1, H1-0, H2AC25, H2AC6, H2AJ, H2BC21, HAAO, HAPLN1, HBA2, HBB, HBD, HCAR2, HCK, HEXB, HEY2, HIBCH, HIGD1B, HIPK2, HK2, HLF, HMCN1, HMGCLL1, HMGN2, HNRNPUL2, HOPX, HOXB5, HOXB8, HPCAL1, HS6ST1, HS6ST2, HSD17B1, HSD3B2, HSPB6, HSPB7, HSPB8, HSPG2, HTRA4, HYAL2, IARS1, ICA1, IDO1, IFI6, IFITM10, IFT20, IGDCC4, IGF1, IGF2, IGF2BP1, IGFBP4, IGFBP5, IKZF1, IKZF4, IL11, IL17RC, IL18BP, IL1R2, IL1RN, IL2RG, IL33R, IL6, ILKAP, IMMT, ING4, INHA, INHBA, INKA1, INPP5A, IQGAP1, IQSEC3, IRF5, ISLR2, ISM2, ITGA10, ITGA5, ITGAE, ITK, JAG2, JAK3, JAM2, JAM3, JCAD, JPH2, KAT2B, KCNA5, KCNE5, KCNIP2, KCNMB1, KCTD14, KDM5C, KDM6A, KDR, KHSRP, KIAA0513, KIAA1217, KIAA1671, KIF22, KIF26A, KIT, KLF10, KLF7, KLRD1, KREMEN1, KRT10, L1TD1, LAMA2, LAMC3, LASP1, LCK, LEF1, LENG1, LEP, LEPROTL1, LGALS13, LGALS14, LGALS16, LIFR, LILRB5, LIMCH1, LIMD2, LIMK1, LIN28B, LINGO1, LIPG, LIPT2, LMTK2, LPIN1, LPL, LRP5, LRRC10B, LRRC36, LRRFIP1, LSM10, LTF, LY6D, LY6E, LY96, LYSET, LZTFL1, LZTS1, MAD2L2, MAF, MAGEA10, MAPK10, MAPKAPK3, MAPT, MATN2, MAVS, MBP, MCM2, MCMBP, MEAK7, MED22, MEF2A, MELTF, MERTK, MGAT3, MGAT5B, MGLL, MICALL1, MIDEAS, MIGA1, MILR1, MME, MMP1, MMP25, MN1, MNAT1, MORN4, MPEG1, MPIG6B, MPP7, MS4A1, MS4A15, MS4A4A, MT-ND3, MT1X, MTCL1, MTCL2, MTFR1, MTIF3, MTRFR, MTURN, MTX3, MUC15, MXRA5, MYH11, MYH9, MYO15A, MYO1F, MYO7B, MYOF, MYOM1, MYORG, N4BP3, NANS, NAPEPLD, NCAPH, NCF2, NCKIPSD, NCMAP, NCOR2, NDE1, NDRG1, NDST1, NDUFA11, NDUFAF6, NECAB1, NECTIN4, NEK7, NEURL1B, NFATC4, NFE2L1, NFKBID, NGLY1, NHERF2, NHLRC4, NIBAN3, NID1, NIM1K, NIT2, NKAIN1, NMUR1, NNAT, NOS1AP, NOX4, NR1D2, NR1H3, NR3C1, NR4A1, NRBF2, NTF4, NTNG1, NTRK2, NUP85, NVL, NXT2, OCRL, OLFML1, ORAI3, OSER1, OSR1, P2RX1, P4HA1, PAAF1, PABPN1, PADI4, PALLD, PALM, PAPPA2, PBX4, PCDH20, PCDHGB7, PCED1A, PCYOX1, PDE4C, PDE4D, PDE9A, PDGFD, PDIA5, PDZK1IP1, PEG3, PHLDA2, PHYHIP, PI16, PIBF1, PIERCE1, PIGS, PIK3CB, PIK3R1, PIK3R3, PIK3R5, PILRB, PIP5KL1, PIR, PITPNC1, PKDCC, PKIB, PKN3, PLAC1, PLAC8, PLAC9, PLBD2, PLCB2, PLEKHF1, PLEKHM1, PLEKHM3, PLXDC1, PLXNC1, PNCK, PNKD, PODXL, POGLUT3, PORCN, PPIE, PPM1H, PPOX, PPP1R14C, PPP1R16B, PPP1R3B, PPP4R2, PQBP1, PRCD, PRKAB2, PRKAR2A, PRKCB, PRMT2IP, PRMT7, PROB1, PROK1, PROM1, PRUNE2, PRX, PRXL2B, PSG1, PSG2, PSG4, PSG8, PSTPIP1, PTGER3, PTGS2, PTH2R, PTP4A3, PTPRU, PTX3, QPCT, RAB11FIP4, RAB29, RAB37, RAB3B, RAB6B, RAI2, RAMP3, RARRES2, RASAL1, RASEF, RASGRF2, RBM20, RBPMS2, RBX1, RCAN1, RFLNB, RGS18, RGS6, RHOD, RHOV, RIPOR2, RNF114, RNF19A, RNF24, RNF39, RNF7, RRP1B, RTL10, RUNDC3A, RUNX2, RWDD1, RXFP1, S100A1, S100A8, S100A9, S100P, S1PR1, S1PR2, SAMD5, SAMD8, SAMTOR, SARAF, SASH1, SCARB1, SCD, SCN4A, SCN4B, SCUBE1, SDC3, SECTM1, SELENBP1, SELL, SEMA3G, SERPINB2, SERPIND1, SERPINE1, SERPINE2, SERPING1, SESTD1, SGCA, SGK1, SH3BP5, SH3PXD2A, SH3PXD2B, SHE, SHMT2, SHROOM1, SIGLEC7, SIK2, SIRPA, SLAIN2, SLC10A7, SLC16A1, SLC16A10, SLC16A2, SLC18B1, SLC19A1, SLC1A3, SLC22A23, SLC25A13, SLC25A23, SLC2A1, SLC30A6, SLC31A1, SLC35A2, SLC37A3, SLC38A3, SLC38A7, SLC38A9, SLC41A1, SLC41A3, SLC4A8, SLC60A1, SLC6A6, SLC6A8, SLCO2A1, SLCO4A1, SLK, SLPI, SMARCA1, SMC3, SMIM29, SMIM5, SMO, SNAP23, SNPH, SNRPA, SOS1, SOX17, SOX7, SP1, SP6, SPAG4, SPATA6, SPRR2G, SPRY1, SPX, SRF, SRPX2, SSTR1, SSUH2, ST18, ST6GAL1, ST6GALNAC3, ST8SIA6, STC2, STON1, STT3A, STX7, STYK1, SULT2B1, SUN2, SYCE1L, SYK, SYN3, SYNC, SYNM, SYNPO2L, SYT11, SYTL4, TACO1, TAF1A, TBC1D10C, TBL1X, TBXAS1, TC2N, TCF21, TCF7, TCL1A, TCN2, TEK, TESC, TET3, TFPI2, TFPT, TFR2, TGFB3, TGM2, THAP2, TIE1, TIGAR, TIMCC, TIMP3, TLN2, TMC8, TMCC2, TMCC3, TMED8, TMEM138, TMEM139, TMEM158, TMEM178A, TMEM181, TMEM184A, TMEM184B, TMEM225B, TMEM26, TMEM54, TMEM74B, TMEM97, TMT1B, TNFRSF10B, TNFRSF10D, TNFSF10, TNNT2, TNXB, TP53I3, TPBG, TPD52, TPP1, TPPP, TPPP3, TPR, TPST2, TRAPPC6B, TREM1, TRIM14, TRIM2, TRIM24, TRIM40, TRMT9B, TRPC4, TSPAN14, TSPAN15, TSPAN18, TSPYL5, TTC3, TUBB1, TULP4, TWIST1, TXLNG, TXNDC16, U2AF1L4, UBA7, UBAP2, UBE2A, UBLCP1, UCK2, UFSP1, UGGT1, ULBP1, UNC5CL, UPK2, USP16, USP18, USP3, USP54, USP6, VARS2, VAT1, VAV1, VCAM1, VCL, VDR, VEGFA, VEGFC, VGLL1, VGLL4, VILL, VMP1, VSIG10L, VSTM5, VWA5A, VWCE, WASF1, WDFY4, WDR11, WDR86, WDR97, WIPF3, WNT10A, WNT2B, WNT4, XCL1, XCR1, XRRA1, YEATS2, YPEL4, ZAP70, ZBTB10, ZBTB2, ZBTB34, ZBTB42, ZC3HAV1, ZCCHC4, ZDHHC18, ZDHHC9, ZFP62, ZKSCAN8, ZNF114, ZNF154, ZNF185, ZNF208, ZNF232, ZNF260, ZNF300, ZNF319, ZNF382, ZNF441, ZNF48, ZNF611, ZNF678, ZNF691, ZNF697, ZNF706, ZNF726, ZNF808, ZNF813, ZNF823, ZNF83, ZNF853, ZSCAN26, ZSWIM4, ZWILCH, ZYX
